Source: Rummagene, which extracts columns of genes from supplementary tables. Genes are given as human symbols even where the study used another organism, and not in the table's order.

Genes (1077): A2M, AANAT, AARS2, ABAT, ABCA1, ABCB1, ABCB11, ABCC2, ABCC8, ABCC9, ABCG1, ABL1, ABL2, ACACA, ACADM, ACAT2, ACCS, ACE, ACE2, ACHE, ACO2, ACOX1, ACTA1, ACVR1, ACVRL1, ACY3, ADA, ADAM17, ADAM33, ADCY1, ADCY2, ADH1A, ADH1C, ADORA1, ADORA2A, ADORA2B, ADRA1A, ADRA1B, ADRA1D, ADRA2A, ADRA2B, ADRA2C, ADRB1, ADRB2, ADRB3, ADSS1, AGTR1, AHR, AIFM1, AK1, AKR1A1, AKR1B1, AKR1C1, AKR1C3, AKT1, AKT2, ALAD, ALAS1, ALDH1A1, ALDH2, ALDH5A1, ALDH7A1, ALDOA, ALDOB, ALOX5, ALPG, ALPP, AMBP, AMHR2, AMY2A, ANPEP, ANXA1, ANXA2, ANXA3, ANXA5, AOC3, APAF1, APEX1, APOE, APOH, APP, AQP1, AR, ARF1, ARF6, ARG2, ARL5B, ARPC2, ARSA, ASIC1, ASIC2, ASNS, ASPH, ATIC, ATP1A1, ATP2A1, ATP5F1A, ATP5F1B, ATP5F1C, ATP6V1A, AURKA, AURKB, AVPR1A, AVPR2, AZGP1, B2M, B3GAT3, B4GALT1, BACE1, BAG1, BCAT1, BCAT2, BCHE, BCL2, BCL2L1, BDKRB2, BGLAP, BPI, BRAF, BST1, C1QB, C1QC, C1S, C3, C4A, C5, CA12, CA2, CA3, CA4, CA6, CA8, CA9, CACNA1A, CACNA1B, CACNA1C, CACNA1D, CACNA1F, CACNA1G, CACNA1H, CACNA1S, CACNB2, CACNB3, CACNB4, CAD, CALCR, CALM1, CALR, CALY, CAMK2A, CAMK2B, CAMK2G, CAMK4, CAMP, CANX, CAPN1, CAPNS1, CARS1, CASK, CASP1, CASP3, CASP7, CASR, CAST, CBR1, CBS, CCKBR, CCL2, CCL5, CCL8, CCNA2, CCND1, CD1D, CD247, CD3D, CD46, CD55, CD80, CD86, CDA, CDC42, CDH5, CDK1, CDK16, CDK2, CDK4, CDK5, CDK5R1, CDK7, CDK8, CDK9, CEL, CES1, CFTR, CGA, CHEK1, CHI3L1, CHM, CHRM1, CHRM2, CHRM3, CHRM4, CHRM5, CHRNA1, CHRNA2, CHRNA3, CHRNA4, CHRNA5, CHRNA7, CHRNB1, CHRNB2, CHRNB4, CHRND, CHRNE, CHRNG, CHUK, CKB, CKM, CKMT2, CKS1B, CMAS, CMPK1, CNR1, CNR2, COL1A1, COL1A2, COL2A1, COL3A1, COMT, COX4I1, COX5B, COX6C, COXFA4L2, CP, CPT1A, CREB1, CREBBP, CRH, CRYBB1, CRYZ, CSF1R, CSF2RB, CSNK1G3, CSNK2A2, CTBP1, CTDSP1, CTH, CTPS1, CTRB1, CTSD, CTSF, CTSH, CTSL, CTSS, CUBN, CXCL10, CXCL12, CXCR1, CXCR4, CYB5A, CYB5R1, CYB5R3, CYC1, CYCS, CYP11A1, CYP11B1, CYP17A1, CYP19A1, CYP1A2, CYP3A4, CYTH2, CYTH3, DAPP1, DARS1, DBH, DBI, DCK, DCN, DCPS, DCXR, DDAH2, DDR1, DGKA, DGKD, DHFR, DLAT, DLD, DLG4, DNMT1, DNTT, DPEP1, DPP4, DRD1, DRD2, DRD3, DRD4, DRD5, DSTN, ECE1, ECHS1, EDNRA, EDNRB, EEA1, EEF2, EFNB2, EGF, EGFR, EGLN2, EGLN3, EHHADH, EIF2S3, EIF4E, ELANE, ELN, ENO2, ENOPH1, ENPEP, ENPP1, EPHA2, EPHA7, EPHB2, EPHB4, EPOR, EPRS1, ERBB2, ERN1, ERO1B, ESR1, ESR2, ESRRA, ESRRG, F10, F11, F13A1, F2, F3, F5, F7, F8, FARSA, FASN, FBP1, FCER1G, FCGR2A, FCGR2B, FCGR3B, FDPS, FDX1, FDXR, FECH, FGA, FGB, FGF1, FGF2, FGF4, FGFR1, FGFR2, FGFR3, FGFR4, FGG, FHIT, FKBP1A, FLT1, FLT3, FLT4, FOS, FPR1, FSHR, FST, FTH1, FXYD2, FYN, G6PD, GAA, GABBR1, GABBR2, GABRA1, GABRA3, GABRA4, GABRB1, GABRB2, GABRB3, GABRD, GABRG1, GABRG2, GABRG3, GABRR1, GABRR2, GAD2, GALNT1, GAPDH, GART, GATM, GCAT, GCH1, GCK, GDI1, GET3, GHR, GJA1, GLA, GLDC, GLO1, GLP1R, GLP2R, GLRA2, GLRB, GLRX, GLRX2, GLS, GLUD1, GLUD2, GLYAT, GM2A, GMDS, GMPR, GNAT1, GNG2, GNPDA1, GNRHR, GOT2, GP1BA, GPHN, GPI, GPX2, GRB2, GRIA1, GRIA2, GRIA3, GRIA4, GRID1, GRIK1, GRIK2, GRIK3, GRIK4, GRIK5, GRIN1, GRIN2B, GRIN2C, GRIN2D, GRIN3A, GRIN3B, GRK2, GRM1, GRM2, GRM3, GRM5, GRM7, GSK3B, GSN, GSPT1, GSS, GSTA1, GSTA2, GSTA4, GSTM1, GSTM2, GSTM3, GSTP1, GSTZ1, GUCA1A, GUCY1A2, GUSB, GYG1, GZMB, HARS1, HBA1, HCK, HCN2, HCRT, HDAC1, HDAC2, HDAC3, HDAC4, HDAC6, HDAC7, HDAC8, HDAC9, HEXB, HGF, HGS, HIBADH, HIF1AN, HINT1, HK1, HLA-DQA2, HLA-DQB1, HMGCL, HMGCR, HMOX1, HMOX2, HNF1A, HNF4A, HNF4G, HPGDS, HPRT1, HRAS, HRH2, HRH4, HSD17B1, HSD17B10, HSD17B4, HSP90AA1, HSP90B1, HSPA5, HSPA8, HTR1A, HTR1B, HTR1D, HTR1F, HTR2A, HTR2B, HTR2C, HTR3A, HTR4, HTR6, HTR7, ICAM1, IFNAR1, IFNAR2, IFNB1, IFNG, IGF1, IGF2R, IKBKB, IL11RA, IL12B, IL1B, IL1R1, IL2RB, IL2RG, IL3RA, IL5, IL6, IMPA1, IMPA2, IMPDH2, INCENP, INPP5B, INSR, IRAK4, IRS1, ISYNA1, ITGA2B, ITGA4, ITGAL, ITGAV, ITGB1, ITGB2, ITGB3, ITK, ITPKA, ITPR1, JAK2, JUN, KAT2A, KAT2B, KAT5, KCNA1, KCND2, KCND3, KCNE1, KCNH2, KCNJ1, KCNJ11, KCNJ12, KCNJ3, KCNJ6, KCNK1, KCNK3, KCNK9, KCNMA1, KCNMB1, KCNN2, KCNN4, KCNQ1, KCNQ2, KCNQ3, KCNQ4, KCNQ5, KDM5D, KDR, KIF1A, KIF2C, KIT, KLK1, KLK6, KRAS, KRT7, KRT8, KYAT1, LCK, LCMT1, LCN2, LCT, LDHB, LDLR, LGALS3, LGALS7, LHCGR, LIG1, LIG3, LIPF, LPA, LPL, LRAT, LRP1, LRP2, LTC4S, LTF, LYN, LYZ, M6PR, MAOA, MAOB, MAP1A, MAP2, MAP2K1, MAPK1, MAPK10, MAPK12, MAPK3, MAPK8, MAPK8IP1, MAPK9, MAT2A, MDH2, MED1, MERTK, MET, MGAM, MGAT1, MGMT, MGST1, MGST2, MGST3, MMAA, MMAB, MME, MMP10, MMP11, MMP12, MMP13, MMP16, MMP20, MMP24, MMP26, MMP3, MMUT, MPO, MT-ND1, MTNR1A, MTNR1B, MTOR, MTR, MTRR, MVK, MYH11, MYH7, NADSYN1, NAGS, NCOA1, NCOA2, NCOA5, NDUFA1, NDUFA5, NDUFA7, NDUFB1, NDUFB3, NDUFS6, NEU1, NFE2L1, NFKB1, NGB, NGF, NID1, NISCH, NME2, NMNAT1, NMT1, NOS2, NOS3, NPPB, NPR1, NPR3, NPY, NQO1, NQO2, NR0B1, NR1H2, NR1H3, NR1H4, NR1I2, NR3C1, NR3C2, NR5A1, NRIP1, NRP1, NSF, NT5C2, NT5E, NTRK1, NTRK2, NTSR2, NUDT9, OAT, OAZ3, OPRD1, OPRK1, OPRM1, OTC, OXCT2, OXT, P2RY12, P2RY2, P3H1, P4HA2, P4HB, PAEP, PAICS, PANX1, PARP1, PARP2, PC, PCBD1, PCSK2, PCYT1A, PCYT1B, PDC, PDE10A, PDE1A, PDE2A, PDE3B, PDE4A, PDE4B, PDE4D, PDE5A, PDE6G, PDE6H, PDGFRA, PDGFRB, PDHA1, PDHA2, PDHB, PDK1, PDK3, PDPK1, PDXP, PECR, PF4, PGD, PGF, PGLYRP3, PGR, PHGDH, PHYH, PIK3CA, PIK3CD, PIK3R1, PIK3R2, PIK3R3, PIM1, PIN1, PISD, PITPNA, PKIA, PKLR, PKM, PLA2G1B, PLA2G2A, PLA2G4A, PLA2G7, PLAT, PLAU, PLAUR, PLD1, PLD2, PLEKHA1, PLG, PLIN3, PLOD2, PLOD3, PMS2, PNLIP, PNP, POLA1, POLA2, POLB, POLE, POLE2, POLE3, POLE4, POMC, PON1, PPA1, PPARA, PPARD, PPARG, PPCDC, PPIC, PPIF, PPIH, PPP1CA, PPP1CC, PPP2CA, PPP2R2A, PPP3CA, PPP3R1, PPP3R2, PRDX2, PRDX6, PREP, PRG2, PRKAA1, PRKAB1, PRKAB2, PRKACB, PRKAR2B, PRKCA, PRKCD, PRKCI, PRLR, PRMT1, PRNP, PROC, PROCR, PROS1, PROZ, PRSS1, PRSS2, PSAP, PSMA1, PSMA5, PSMA6, PSMA7, PSMB1, PSMB2, PSMB3, PSMB5, PSMB6, PSMB7, PSMD1, PSMD2, PTGDR, PTGER1, PTGER2, PTGER3, PTGFR, PTGIR, PTGS1, PTGS2, PTK2, PTK2B, PTPN1, PTPN11, PTPN4, PTPRB, PTPRE, PTPRS, PYGL, PYGM, QDPR, RAB11A, RAB5A, RAB8B, RAB9A, RABGGTA, RABGGTB, RAD51, RAF1, RALA, RAMP2, RAMP3, RAN, RAP2A, RARA, RARB, RARG, RB1, RBP1, RBP3, RDH5, RDX, REN, RET, RFC5, RFK, RHEB, RHO, RLBP1, RNASE1, RORA, RORB, RPL11, RPL15, RPL23A, RPL3, RPS6KA1, RPS6KA4, RRM1, RRM2, RRM2B, RTN4R, RXRA, RXRB, RXRG, RYR1, S100A1, S100A11, S100A12, S100A13, S100A2, S100A4, S100B, SAA1, SAT1, SCGB1A1, SCMH1, SCN10A, SCN1B, SCN2A, SCN3A, SCN3B, SCN4A, SCN4B, SCN5A, SCNN1A, SCNN1B, SCNN1D, SCNN1G, SCTR, SELP, SERPINA1, SERPINA5, SERPINB2, SERPINB3, SERPINB6, SERPINC1, SERPINE1, SFTPA1, SFTPD, SHMT1, SI, SIGLEC1, SIGLEC7, SIGMAR1, SIRT3, SLC12A1, SLC12A2, SLC12A3, SLC12A4, SLC18A2, SLC1A1, SLC1A2, SLC1A3, SLC1A5, SLC1A6, SLC22A11, SLC22A4, SLC22A5, SLC22A6, SLC25A6, SLC29A1, SLC2A2, SLC38A3, SLC6A1, SLC6A2, SLC6A3, SLC6A4, SLC6A8, SLC7A11, SLC7A8, SLC8A1, SLC9A1, SLK, SMAD2, SMO, SMPD1, SNAP25, SNU13, SOD1, SOD2, SORD, SPR, SPTLC2, SRC, SRPK2, SST, SSTR1, SSTR2, SSTR5, STAT5B, STK17B, STMN4, SULT1E1, SULT2A1, SULT2B1, SV2A, SYK, SYT2, TACR1, TEK, TFPI, TGFB1, TGM3, TH, THRA, THRB, TK1, TLR2, TLR4, TLR7, TLR8, TLR9, TNF, TNFRSF1A, TNFSF11, TNFSF13B, TNK2, TNNC1, TNNC2, TNNI3, TOP1, TOP2A, TOP2B, TP53, TPH1, TPO, TPSB2, TRAPPC3, TRAPPC4, TREM1, TRPV1, TSHR, TSPO, TST, TUB, TUBA1A, TUBA1B, TUBA4A, TUBA8, TUBB, TUBB1, TUBB3, TUBB4B, TUFM, TXNRD1, TYK2, TYMS, TYR, UAP1, UBA1, UBE2D2, UGCG, UGDH, UMPS, UNG, UPP1, UQCRB, UQCRC2, UQCRFS1, UQCRQ, UROD, VAMP1, VAMP2, VCAM1, VCP, VDAC2, VDAC3, VDR, VEGFA, VTN, WAS, XDH, XIAP, YES1, YWHAE
Column: 12859_2023_5275_MOESM1_ESM.xlsx-novel_DTIs-Protein_name
Caption: database, 6 by DrugBank database, 3 by STITCH database, 2 by DrugCentral database and **1**  Additional file 1. Novel DTIs predicted by SDGAE.xlsx: it contains 30 candidate targets for all drugs in the dataset. The candidate targets for each drug are sorted in descending order according to their prediction scores

Genes (15): ADRB2, CHRM1, CHRM2, CHRM3, CHRM5, DRD5, GABRA4, GRIN3A, HTR1B, HTR1D, HTR2A, HTR7, OPRD1, PDE4D, RXRG
Column: 12859_2023_Article_5275.nxml--Protein_name
Caption: to obtain the interaction propensity of all drug-target pairs in the dataset. In Table **5**  Top 20 of candidate drug-target pairsGABRA4OPRD1ADRB2DRD5CHRM1HTR1DCHRM5HTR1BRXRGHTR2AHTR7CHRM3PDE4DCHRM2GRIN3A

Paper: PMC10109239
